Paper: PMC8858618
Gene lists read by software from the paper's tables and supplementary files (Rummagene). Names were converted to human gene symbols, whatever the organism studied; row order is not kept.

Column: CTM2-12-e727-s003.docx-0-Gene
Caption: 2–ΔΔCt method. Sequences of primer pairs used in this study are shown in Table **S1**  Table S1 Primers for qRT‐PCR Table S2 Combination index (CI) data for the combination of apatinib and melittin using the Chou–Talalay method Figure S1 Apatinib and melittin had a synergistic effect on the treatment of ATC in vitro. (A) Dose–effect curve of indicated treatment. (B) Median effect plot of indicated treatment. (C) Isobologram at F a = 0.5, 0.75 and 0.9 for combined application of apatinib and melittin. (D) F a‐dose reduction index (DRI) plot for combined application of apatinib and melittin Figure S2 Pyroptosis rather than necroptosis provided an extra antitumour effect of the combination of apatinib and melittin. (A) Directed acyclic graph of GO molecular function enrichment using RNA‐seq data. (B) Representative images of in situ Hoechst 33342/PI double staining of cells after indicated treatment. (C) Nine Nod‐like receptors in the KEGG signalling pathway map. (D) The combination of apatinib and melittin could not cause the activation of caspase‐8 and the phosphorylation of MLKL. (E) Apatinib and melittin could not cause the activation of caspase‐4 Figure S3 Apatinib and melittin induced ATC cell pyroptosis through AIM2–caspase‐1 axis. (A) Representative images of IHC staining of IL‐1β and IL‐18 of xenograft models (scale bar: 50 μm). (B and C) mRNA and protein level of AIM2 and NLRP7 in ATC cells transfected with si‐RNA targeting AIM2 or NLRP7, or in cells transfected with nontargeting si‐RNA. (D and E) LDH release level and IL‐1β production of ATC cells treated by apatinib and melittin with or without NLRP7 knocking down. (F) Apatinib upregulated the intracellular ROS level of ATC cells, whereas melittin had no significant effect on ROS. (G) LDH release level of ATC cells treated by apatinib and melittin with or without 2 mM NAC. Data are represented as mean ± SD; *p < .05, **p < .01, ***p < .001 Figure S4 Pyroptosis of ATC cells could be inhibited by VX‐765 and Z‐DEVD‐FMK. (A) VX‐765 reduced the PI‐positive rate of ATC cells treated by apatinib and melittin in a concentration‐dependent manner. (B) Z‐DEVD‐FMK reduced the PI‐positive rate of ATC cells treated by apatinib and melittin in a concentration‐dependent manner. (C and D) IL‐1β and IL‐18 production of ATC cells treated by apatinib and melittin with VX‐765 and/or Z‐DEVD‐FMK. Data are represented as mean ± SD; *p < .05, **p < .01, ***p < .001 Figure S5 Representative images of IHC staining of tumours of indicated treatment (scale bar: 50 μm) Video S1 Morphological change of CAL‐62 cells after treatment with apatinib and melittin Video S2 Morphological change of C‐643 cells after treatment with apatinib and melittin  Click here for additional data file
Genes (9): AIM2 IFI16 MEFV NLRC4 NLRP1 NLRP12 NLRP3 NLRP6 NLRP7
